Paper: PMC13753469
Gene lists read by software from the paper's tables and supplementary files (Rummagene). Names were converted to human gene symbols, whatever the organism studied; row order is not kept.

Column: v1.xml-Table_2-Code
Genes (5): C3, C2, C5, C4A, C6
